Source: Rummagene, which extracts columns of genes from supplementary tables. Genes are given as human symbols even where the study used another organism, and not in the table's order.

Genes (8): SLC38A2, GLS, ALDH18A1, PRODH, ALDH4A1, SLC7A5, SLC7A11, GLS2
Column: 10549_2020_Article_5586.nxml--Unnamed_0
Caption: with high GLS and GLS2 enzymes (P < 0.001 and P = 0.006, Table **4**)  Association between SLC7A8 protein expression and other biomarkersLow, n (%)PRODHNegativePositiveGLSGLS2ALDH18A1ALDH4A1SLC7A5SLC38A2SLC7A11

Paper: PMC7182634
